Paper: PMC10512961
Gene lists read by software from the paper's tables and supplementary files (Rummagene). Names were converted to human gene symbols, whatever the organism studied; row order is not kept.

Column: peerj-11-16054-s002.xlsx-DATA_concurrent_alterations-Gene
Caption: and others. The classification of all variants into this three-category system is shown in **Table S2**  All diagnosis data in the cohort  Click here for additional data file
Genes (10): AKT1, BRAF, EIF1AX, HRAS, KRAS, NRAS, PIK3CA, PTEN, TERT, TP53

Column: peerj-11-16054-s001.xlsx-mutants-List_of_14_thyroid_cancer-related_genes
Caption: France and were amplified to detect driver gene variants, utilizing our multigene testing panel (**Table S1**)  List of multigene testing panel  Click here for additional data file
Genes (14): AKT1, BRAF, CTNNB1, EIF1AX, HRAS, KRAS, NRAS, PAX8, PIK3CA, PTEN, RET, TERT, THADA, TP53
